Paper: PMC8120735
Gene lists read by software from the paper's tables and supplementary files (Rummagene). Names were converted to human gene symbols, whatever the organism studied; row order is not kept.

Column: 13023_2021_Article_1850.nxml--Gene; 13023_2021_1850_MOESM2_ESM.docx-0-Names_of_the_gene
Caption: 25% (40) of the identified cases, cortical atrophy in 8.8% (14), optic atrophy in 1.**3**  Gene reported to associate with ID and availability of functional cell models, modulators and pathwaysCav2.1Cav1.2Cav1.3Cav2.3Cav1.4Cav3.1Cav3.2Cav 3.3
Genes (10): CACNA1A, CACNA1C, CACNA1D, CACNA1E, CACNA1F, CACNA1G, CACNA1H, CACNA1I, CACNA2D1, CACNA2D2

Column: 13023_2021_Article_1850.nxml--Subunit
Genes (5): CACNA1D, CACNA1E, CACNA1F, CACNA1G, CACNA1H
